Paper: PMC9247256
Gene lists read by software from the paper's tables and supplementary files (Rummagene). Names were converted to human gene symbols, whatever the organism studied; row order is not kept.

Column: Data_Sheet_1.DOCX-3-STKs_Gene_name
Caption: albumin in TBST (1 × Tris-buffered saline, 0.1% Tween® 20). After primary antibody incubation (**Supplementary Table 1**)  Click here for additional data file
Genes (34): ERBB2 RPS6KB1 ERBB3 YES1 RPS6KA1 AKT2 PDGFRB SYK AKT1 FGFR1 CSNK1E CDK14 FES EPHA2 PRKAA1 MAPKAPK3 PTK6 ZAP70 MET PIM1 CAMK4 FLT4 PKD1 RET FRK CHUK BMX BLK TEC ERBB4 LCK MAPKAPK2 SRC CHEK2

Column: Data_Sheet_1.DOCX-4-Gene_name
Caption: albumin in TBST (1 × Tris-buffered saline, 0.1% Tween® 20). After primary antibody incubation (**Supplementary Table 1**)  Click here for additional data file
Genes (128): FSTL4 CDH8 SFRP4 FKBP5 ANKRD24 CYP19A1 SLC7A8 FOSB PLA2G4E RASD1 ZMYND10 ATP10A PDZRN4 DHRS9 OGN STOX1 FRZB KIF20A WNT9A ZP1 PKP1 CDH3 CLEC4E OPN4 MKRN2OS SPMIP1 RANBP3L UNC5A TTLL6 WNK4 SEL1L2 RTL3 TPSG1 MYLK2 CBLN1 MAP1LC3C CHIT1 PITX3 DKK1 SEZ6L ENTREP2 SERPINE1 CALCR CHAC1 SYT12 HPCAL4 POSTN SUSD5 PAX3 INSYN2A PPEF1 SBK3 FHL5 XG TIGD3 CCN2 KCTD19 GRAMD2A KRT7 DNAJC22 GPR12 SLC5A7 NALF2 SCN4A ABCG2 SPINK1 MS4A4E PDK4 MYBPHL PTPRT LANCL3 GDF6 OMD PTGDR2 B3GAT2 SLITRK4 LGALS4 NPPA VWA5B1 ALOX15B ARMC12 CNR1 RIMS4 PPP1R1B EFHB AJAP1 GOLGA7B FAT3 FOXD2 KCNB1 COL9A2 TRPV3 ITGA10 CDH20 NPPB ANO3 MFSD2A GDF10 MYL4 SCN11A MT1G DLGAP1 SYN2 NETO1 MMP24 MKRN3 UNC80 HTR2A SPATC1 MRO SLC16A9 MYO1A CYP3A5 TTLL9 PHF21B RD3 FLT3 TSPAN8 HYAL4 HTR4 RASL10A RASSF10 MMP28 SEZ6L2 SLC25A48 DCDC2C MAP3K7CL CHRDL1

Column: Data_Sheet_1.DOCX-5-Gene_name
Caption: albumin in TBST (1 × Tris-buffered saline, 0.1% Tween® 20). After primary antibody incubation (**Supplementary Table 1**)  Click here for additional data file
Genes (108): NR5A2 BMP7 CD14 ABCG1 CETP LRRN4CL HIC1 IL4I1 RRAD ELF3 RNF17 CARD18 SELE CCL19 CDKN3 ADRA2A PTGFR TNFSF14 STEAP1 CATSPERB DACT2 OR52N1 ETNPPL CLEC4G IL17RB EDN2 S100A9 CDH4 CXCL1 B4GALNT4 PTGIR FCN3 RNASE2 CHRDL2 NPPC CDC7 APLNR SLC6A9 CXCL10 TMEM26 JAK3 ANKRD63 IGSF9 CCL2 CHI3L1 MRGPRE B3GNT7 POU2F3 STAC2 SLITRK6 SPP1 S100A8 DYNLT5 MARCHF11 G0S2 MRGPRF NSG1 ARSI MYO1H KCNA7 BSPRY DNAH3 SEMA6B CYP3A43 CCL11 RNF122 RGR INSYN2B E2F8 FAM167B CXCL6 SSTR2 PLAU CHDH FGF7 BHLHE40 OLFM4 KLHDC8A ADH1C TSPEAR SERPINA3 LILRA5 MCEMP1 CDCA2 MOG NGFR RND1 SHISAL1 FCGBP TM4SF18 KCNK12 ZFP57 PTGES RARRES1 FGF18 AQP5 CAMSAP3 SREBF1 SPEF1 KRTAP12-2 ALX4 RAB42 SLC38A8 SLCO5A1 DUSP29 PLA2G2A LRRTM4 FAIM2

Column: fcvm-09-919355.nxml--Unnamed_0
Caption: encoding for guanylate cyclases (GUCYs) and the natriuretic peptide receptors (GUCY2A, GUCY2B, and NPR-3) (**Table 3**)  Differential gene expression in cAMP/cGMP synthesis and hydrolysisADCY1ADCY2ADCY3ADCY4ADCY5ADCY6ADCY7ADCY8ADCY9ADCY10GUCY1A1GUCY1A2GUCY1B1GUCY1B2GUCY2AGUCY2BNPR3GUCY2CGUCY2DGUCY2EPGUCY2FGUCY2GPPDE1APDE1BPDE1CPDE2APDE3APDE3BPDE4APDE4BPDE4CPDE4DPDE5APDE6APDE6BPDE6CPDE6DPDE7APDE7BPDE8APDE8BPDE9APDE10APDE11APDE12
Genes (41): ADCY9 ADCY8 PDE1A PDE3A PDE9A PDE8A ADCY10 NPR3 ADCY7 PDE4A NPR1 GUCY1A2 ADCY4 PDE2A PDE5A PDE6A PDE1B PDE6D ADCY2 ADCY5 PDE11A PDE12 PDE7B PDE1C PDE3B GUCY2C GUCY2F GUCY1B1 PDE4B PDE4C PDE4D ADCY6 GUCY1A1 PDE10A PDE6B ADCY3 ADCY1 PDE6C GUCY2D PDE7A PDE8B
